Gene lists read by software from the paper's tables and supplementary files (Rummagene). Names were converted to human gene symbols, whatever the organism studied; row order is not kept.

Genes (15): USP14, USP17L2, USP35, USP15, USP11, USP36, USP32, USP13, USP5, USP10, PSMD14, UCHL3, USP1, COPS5, OTUB1
Column: genes-14-00886.nxml--DUBs
Caption: Fifteen different DUBs and their 17 substrates have been investigated in ovarian cancer (**Table 2**)  List of DUBs, substrates, and functions which are associated with ovarian cancerUSP5USP14Serous, endometrioidUSP15USP13Serous, clear cellSerous, mucinousUSP10USP32COPS5PSMD14USP17USP36OTUB1UCHL3USP11USP1USP35

Paper: PMC10137459
